Paper: PMC4802229
Source: Rummagene, which extracts columns of genes from supplementary tables. Genes are given as human symbols even where the study used another organism, and not in the table's order.

Column: mmc2.xlsx-S1L-Dependency_1
Caption: the reproducibility and high dynamic range of each screen (see Supplemental Information; Figure 1A; **Table S1**)  Table S1. Data Sets Used in the Study and Analysis Result Tables, Related to Figure 1AThe sheet named “explanation of the tables” details the contents of individual worksheets.Table S1A shows an overview of 136 cell lines screened, screening conditions, and quality control data for their associated siRNA screens.Table S1B shows high quality siRNA screen results, Z score data for 714 genes in 117 cell lines. Sorting each column in ascending order will reveal the cell lines most sensitive to each siRNA.Table S1C shows tests of correlation between expression of kinase expression and dependency on the same kinases. The columns contain the identifier of each kinase, the statistical significance of the correlation, and the Spearman correlation coefficient.Table S1D shows the dependencies associated with specific histotypes.Table S1E shows the AUC values for two FGFR inhibitors in a panel of cell lines and known FGFR1 and FGFR2 amplification status of cell lines.Table S1F shows the dependencies associated with the ovarian clear cell histotype.Table S1G shows the mutation status for putative driver genes included in the association tests.Table S1H shows the dependencies associated with the alteration of 200 putative driver genes across all histologies. Only those dependencies with an uncorrected median permutation test p of 0.05 or lower are reported. In addition to the p values derived from median permutation testing, we provide those obtained from MW (Wilcox) and Spearman’s correlation. The Spearman’s rank correlation provides a reasonable proxy for the separation between groups, strong negative values indicate that the mutant cell lines are more sensitive to the target than the non-mutant group.Table S1I shows dependencies associated with the alteration of 21 driver genes across all histologies. Only those dependencies with an FDR of 0.5 or less are reported (explanation as for Table S1H). For ease, these dependencies have been annotated according to whether the driver and target physically interact (according to HINT, BioGRID, or high-confidence String interactions) or have a kinase-substrate relationship (according to KEA). The shared pathways between driver and target from GSEA are also annotated. Finally the “Functional Relationship” column is set to 1 if the driver gene and target share a physical interaction according to any of the three databases or a kinase-substrate interaction.Table S1J shows dependencies associated with the alteration of 200 putative driver genes within specific histologies. Only those dependencies with an uncorrected median permutation test p value of 0.05 or lower are reported (explanation as for Table S1H).Table S1K shows dependencies associated with the alteration of 21 driver genes within specific histologies (BREAST, OSTEOSARCOMA, LUNG, OESOPHAGUS, OVARIAN) (explanation as for Table S1H).Table S1L shows t [...]
Genes (69): ACVR2A AKT1 AKT3 AURKB BCR BRAF BUB1 BUB1B CALM2 CALM3 CDK1 CDK12 CDK6 CDKN1C CHEK1 CSF1R EGFR EPHA3 EPHA6 ERBB2 FES FGR HASPIN IKBKG JAK2 KDR KIT KSR1 MAP3K1 MAP3K11 MAP3K2 MAP3K3 MAP3K4 MAP3K8 MAP4K5 MAPK1 MARK2 MTOR PAK4 PDK3 PFKFB1 PFKFB4 PI4KA PIK3CA PIK3CB PIK3CD PIK3CG PIK3R5 PIP5K1A PKM PLK1 PRKAB1 PRKACA PRKACB PRKAR2B PRKCD PRKCE PRKD3 PTK2 RELA RPS6KB1 SPHK2 SRC STRADB TRIB3 TTK VRK1 WEE1 YES1

Column: mmc2.xlsx-S1L-Dependency_2
Genes (74): AKT1 AKT2 AKT3 ATR AURKA AURKB BCR BMPR1A BRAF BRD4 BUB1B CALM3 CDK4 CDK6 CDKN2D CHEK1 CSNK2B DAPK1 EFNB3 EPHA3 EPHA6 EPHB2 ERBB2 ERBB3 FES FGFR1 FGFR2 FGR FLT4 GUCY2D ILK JAK2 KDR LIMK2 MAP2K3 MAP3K1 MAP3K14 MAP3K3 MAP4K2 MAPK1 MAPKAPK2 MARK3 MARK4 PAK4 PCK1 PDGFRB PDPK1 PFKP PGK1 PIK3CA PIK3CB PIK3CD PIK3CG PIK3R5 PIKFYVE PIP4K2B PIP5K1A PLK1 PLK3 PRKACB PRKAG3 PRKCD PRKCZ RELA RIOK2 RPS6KA1 RPS6KB1 SPHK2 SRC TAOK1 TTK TYK2 WEE1 YES1
